Source: Rummagene, which extracts columns of genes from supplementary tables. Genes are given as human symbols even where the study used another organism, and not in the table's order.

Genes (8): CCL17, CCL2, CCL22, CCL3, CCL4, CXCL10, CXCL13, CXCL9
Column: 13041_2024_Article_1077.nxml-Table_1-Chemokine

Genes (5): CCR2, CCR4, CCR5, CXCR3, CXCR5
Column: 13041_2024_Article_1077.nxml-Table_1-Receptor

Paper: PMC10807071
